Gene lists read by software from the paper's tables and supplementary files (Rummagene). Names were converted to human gene symbols, whatever the organism studied; row order is not kept.

Genes (27): PBXIP1 F12 ITGB6 ITIH4 TMIGD3 WNK4 HYAL1 CAMK1D GPER1 PTX3 GSDMD TNIP2 RELA AZU1 HDAC5 HRH1 ELANE CELA1 MAPT LOXL3 POMT2 NFKBIB GPR68 AGER CTNNBIP1 XCL2 NLRP1
Column: mmc2.xlsx-i_Diagnostic_Venn-acute

Genes (18): SCYL1 ITGB2 TNFRSF1B CD14 GRN CYBA NKIRAS2 ORM2 IL18RAP NLRP3 TIMP1 CXCL6 FUT7 ORM1 FOS B4GALT1 PRCP ADGRE5
Column: mmc2.xlsx-i_Diagnostic_Venn-acute_chrnc_reg

Genes (23): HCK KDM6B TYROBP LTB4R UNC13D SYK SNAP23 CEBPB CXCR2 ALOX5AP C5AR2 PTAFR SIRT2 NLRP6 FFAR2 C5AR1 NINJ1 TNFRSF1A ADGRE2 NFAM1 MAPKAPK2 THEMIS2 FPR1
Column: mmc2.xlsx-i_Diagnostic_Venn-acute_chrnc_reg_post-op

Genes (5): OLR1 DHRS7B NFKBIZ C3AR1 HDAC4
Column: mmc2.xlsx-i_Diagnostic_Venn-acute_chrnc_wide

Genes (11): PYCARD TLR4 ITGAM NFKB1 AIF1 IL10RB MEFV IL17RA PSEN1 IL1RAP MMP25
Column: mmc2.xlsx-i_Diagnostic_Venn-acute_chrnc_reg_chrnc_wide

Genes (37): S100A12 BCL6 IL6R GGT5 SERPINA1 S100A8 STAT3 RBPJ SLC11A1 NFE2L2 EXT1 CASP4 LYN FCGR2A IFNGR2 PROK2 TLR5 FOSL2 TLR2 MYD88 NLRC4 P2RX1 TLR8 HMGB2 NOTCH1 ALOX5 CHUK LY96 PIK3CD ADM VNN1 FPR2 IFNGR1 S100A9 IL27 CARD8 TLR1
Column: mmc2.xlsx-i_Diagnostic_Venn-acute_chrnc_reg_post-op_chrnc_wide

Genes (16): TCIRG1 PRKCZ SLC18A2 TIRAP ELF3 NFKBID IL33R TOLLIP ADAM8 PLA2G4C AKT1 PSTPIP1 GNAT2 TLR9 MAP2K3 ZC3H12A
Column: mmc2.xlsx-i_Diagnostic_Venn-acute_post-op

Genes (8): APOL2 IL1R1 IL4R IL18R1 FCGR1A F8 FFAR3 TNIP1
Column: mmc2.xlsx-i_Diagnostic_Venn-acute_post-op_chrnc_wide

Genes (35): LGALS9 CHST2 CD44 IL17RC CSF1R HP LY86 CD68 HAVCR2 LRP1 CXCL1 DHX9 REL PLSCR1 CCL3L3 PLD3 TGFB1 CCR3 CHI3L1 CMKLR1 ATRN FCER1A CYBB CXCR4 BTK CXCL8 TXNIP HMOX1 TUSC2 CCRL2 TRAF3IP2 FOLR2 TMED2 NDST1 CYP26B1
Column: mmc2.xlsx-i_Diagnostic_Venn-chrnc_reg

Genes (12): TICAM2 PLGRKT TLR6 PARP4 APP LACC1 PIK3CG NAIP PLAA CD163 HMGB1 CCR2
Column: mmc2.xlsx-i_Diagnostic_Venn-chrnc_reg_chrnc_wide

Genes (15): NR3C1 F2RL1 PJA2 NOTCH2 AIM2 LXN CUL3 FCGR3B MAP3K7 TAB2 PXK TBK1 RAC1 FCGR3A RPS6KA5
Column: mmc2.xlsx-i_Diagnostic_Venn-chrnc_reg_post-op_chrnc_wide

Genes (5): ITCH HIF1A IL4 IL1RN F11R
Column: mmc2.xlsx-i_Diagnostic_Venn-chrnc_reg_post-op

Genes (26): BLNK MGLL IL5RA GBP5 TFR2 RAB44 SELP NFKB2 CNTF CNR2 ALOX15 HRH4 TBXA2R NLRP2 AP3B1 CXCL5 C4A CD47 FOSL1 SEMA7A IRGM CCL4L2 PF4 IKBKG CLEC7A IDO1
Column: mmc2.xlsx-i_Diagnostic_Venn-post-op

Genes (16): POLB AOC3 IFI16 IFNG BMP6 RIPK1 IL1B CLU ASH1L CYSLTR1 TLR10 CSF1 TNFAIP6 SCYL3 TNFSF4 PPBP
Column: mmc2.xlsx-i_Diagnostic_Venn-post-op_chrnc_wide

Genes (19): ANXA1 TNF TSPAN2 FPR3 JAK2 FCGR2B FUT4 CCR4 F2R FCGR2C THBS1 CD36 CCR6 TNFAIP3 ZEB2 BPGM C3 ITGB1 ANO6
Column: mmc2.xlsx-i_Diagnostic_Venn-chrnc_wide

Genes (29): NINJ1 TBXA2R TNFRSF1A HDAC5 OLR1 RELB TOLLIP TGFB1 RAC1 PF4 CLU MGLL ZC3H12A NLRP6 NFKBIB RELA KDM6B NFKB2 PRDX5 NFAM1 ELANE SELP TNIP1 TLR5 NFKB1 MAP2K3 AZU1 ADM SCYL1
Column: mmc3.xlsx-i_Prospective_Venn-acute_chrnc_reg_chrnc_wide

Genes (33): S100A9 ALOX5 ALOX5AP TNIP2 THEMIS2 MMP25 SLC11A1 LOXL3 ORM1 IFNGR2 TMIGD3 ITGAM ORM2 S100A8 HMGB2 GRN AGER CD14 TCIRG1 ITGB2 NAIP NLRC4 PSEN1 FUT7 ADAM8 AIF1 COL6A1 IL17RA PYCARD AKT1 MYD88 BTK CD163
Column: mmc3.xlsx-i_Prospective_Venn-acute_chrnc_reg_post-op

Genes (19): MAPT ADGRE5 UNC13D SMPDL3B TYROBP FPR1 DHRS7B SERPINA1 C5AR1 HCK ADORA2A FOS PTAFR CYBA GSDMD TNFRSF1B IL27 IL4R CEBPB
Column: mmc3.xlsx-i_Prospective_Venn-acute_chrnc_reg_post-op_chrnc_wide

Genes (7): IL1B GPER1 PROK2 IL18RAP FFAR2 PF4V1 F12
Column: mmc3.xlsx-i_Prospective_Venn-acute_post-op_chrnc_wide

Genes (32): FOSL1 MAPKAPK2 IL6R TUSC2 LY96 IL1RN APP PPBP PIK3CD SYK S100A12 B4GALT1 LGALS9 C3AR1 EXT1 LTB4R NKIRAS2 SPHK1 IL1R1 GGT5 PRKCZ BCL6 PARK7 AOC3 NFE2L2 CASP4 NCR3 HAVCR2 SMAD1 VNN1 HP CAMK1D
Column: mmc3.xlsx-i_Prospective_Venn-acute_chrnc_reg

Genes (41): F11R CLEC7A FCGR2A SCYL3 LYN HNRNPA0 CXCL3 TLR2 HMGB1 IL1RAP NR3C1 XCR1 RIPK2 P2RX1 TLR6 ITGB6 HSPG2 PLA2G4C NOTCH1 CCR1 SLC18A2 IFI16 PARP4 SNAP23 FCGR3B GBP5 C3 IDO1 CSF1 F2RL1 CELA1 CUL3 PJA2 POLB AXL TLR1 WNK4 TNFAIP6 MDK MACIR BMP6
Column: mmc3.xlsx-i_Prospective_Venn-acute

Genes (11): FFAR3 JAM3 APOL2 CXCL1 MIF PBXIP1 TLR9 IRAK2 FCGR1A ADGRE2 ECM1
Column: mmc3.xlsx-i_Prospective_Venn-acute_chrnc_wide

Genes (26): FOSL2 NLRP1 NOTCH2 IL18R1 NFKBIZ FPR2 IFNGR1 IL31RA RBPJ ACER3 JAK2 KIT TLR4 SIGLEC1 TLR8 CD68 HDAC4 MEFV FCGR3A CXCR2 ITIH4 C5AR2 STAT3 PLSCR1 CCR3 PIK3CG
Column: mmc3.xlsx-i_Prospective_Venn-acute_post-op

Genes (13): WDR83 ABCF1 EIF2AK1 FCGR2B PRDX2 SIGIRR ACKR1 CD6 TFR2 BPGM CXCR4 LAT CYP26B1
Column: mmc3.xlsx-i_Prospective_Venn-chrnc_reg_chrnc_wide

Genes (20): CHST2 CSF1R TIMP1 CD44 RPS6KA4 STAB1 PLD4 LRP1 PLD3 HMOX1 IL18 LY86 NLRP3 TLR10 FPR3 POMT2 CCR2 IRF5 CD36 PSTPIP1
Column: mmc3.xlsx-i_Prospective_Venn-chrnc_reg_post-op

Genes (32): IL34 IL17B CCR7 FOXP3 CXCL5 ELF3 CCRL2 TSPAN18 FFAR4 TICAM1 IL2RA NAGLU ATAT1 IKBKG FASN ATRN MAP3K20 CCL3 ACKR2 POMGNT1 IL17RE TNFRSF4 PRCP HYAL3 NDST1 PTGIR HYAL1 LIPA IL20RB SERPINF2 FKRP PLA2G4B
Column: mmc3.xlsx-i_Prospective_Venn-chrnc_reg

Genes (30): CXCL10 LYZ DAB2IP CYBB F8 CTNNBIP1 PXK TSPAN2 EPHA2 BLNK NR4A1 NRROS SCN9A P2RX7 NUPR1 FADS2 IL10RB FN1 SIRT2 C5 MYLK3 ADORA3 PTGFR ANXA1 FOLR2 THBS1 TICAM2 IRGM C4A S1PR3
Column: mmc3.xlsx-i_Prospective_Venn-post-op

Genes (10): TNF CCL4L2 HDAC9 RIPK1 HK1 CCL4 CNR2 CCL5 CCL3L3 SNCA
Column: mmc3.xlsx-i_Prospective_Venn-chrnc_wide

Genes (22): TIRAP POMT2 PSTPIP1 IL33R IL10RB F8 GPR68 CXCL6 TIMP1 PRCP XCL2 PTX3 NFKBID HRH1 HYAL1 SIRT2 CHUK ELF3 CTNNBIP1 CARD8 GNAT2 NLRP3
Column: mmc3.xlsx-j_Acute_Venn-diagnostic

Genes (123): TLR9 MAPT THEMIS2 LOXL3 CYBA FFAR3 TLR4 AKT1 IL4R HCK GRN EXT1 MAP2K3 PRKCZ HMGB2 S100A12 LTB4R CELA1 RELA S100A8 IFNGR1 TCIRG1 APOL2 TLR2 TNFRSF1A AZU1 C5AR2 NLRC4 CEBPB TNIP2 ADGRE5 RBPJ FPR1 SLC11A1 PLA2G4C C5AR1 PYCARD TNFRSF1B NKIRAS2 WNK4 MMP25 TNIP1 CD14 FUT7 AIF1 OLR1 TLR1 SCYL1 PBXIP1 NFKB1 NINJ1 SYK PROK2 TLR8 SERPINA1 FFAR2 ITGB2 SNAP23 NFE2L2 IL6R HDAC5 B4GALT1 FCGR1A ORM1 DHRS7B ZC3H12A ALOX5 IFNGR2 NOTCH1 IL1RAP IL17RA TLR5 PIK3CD P2RX1 NLRP6 ELANE NFKBIZ ADM CXCR2 ITGB6 VNN1 IL1R1 MEFV FCGR2A CAMK1D AGER SLC18A2 FOSL2 ITGAM ALOX5AP S100A9 HDAC4 ADAM8 KDM6B GGT5 FOS GSDMD C3AR1 NFAM1 CASP4 LYN MYD88 STAT3 TMIGD3 TOLLIP TYROBP MAPKAPK2 ADGRE2 IL18RAP ITIH4 FPR2 NLRP1 PSEN1 IL27 PTAFR GPER1 IL18R1 UNC13D NFKBIB F12 BCL6 LY96 ORM2
Column: mmc3.xlsx-j_Acute_Venn-diagnostic_prognostic

Genes (75): RELB SELP HAVCR2 JAK2 ACER3 SIGLEC1 MIF AOC3 F2RL1 FCGR3B IL1B MDK CUL3 BMP6 PF4 SMAD1 IFI16 CXCL1 GBP5 PPBP PLSCR1 C3 TUSC2 IL1RN TNFAIP6 SPHK1 APP IDO1 CXCL3 CCR3 NOTCH2 JAM3 CLU F11R HSPG2 NR3C1 NCR3 MGLL CCR1 PARK7 CLEC7A IL31RA SMPDL3B TGFB1 TBXA2R IRAK2 PJA2 BTK PARP4 ADORA2A HP HMGB1 HNRNPA0 SCYL3 RAC1 KIT AXL MACIR PIK3CG PRDX5 NAIP NFKB2 LGALS9 COL6A1 CD68 POLB PF4V1 ECM1 CD163 FOSL1 RIPK2 TLR6 XCR1 CSF1 FCGR3A
Column: mmc3.xlsx-j_Acute_Venn-prognostic

Genes (100): PPBP TLR9 PIK3CD TBK1 S100A12 NLRP6 NR3C1 IKBKG FOSL1 SEMA7A F2RL1 LTB4R RIPK1 IFI16 VNN1 RAC1 LYN MGLL FCGR3B GGT5 SELP IL1R1 CNTF HIF1A ZC3H12A PF4 P2RX1 IL33R CD47 SNAP23 HRH4 TNFRSF1A ITCH CLEC7A AIM2 IL5RA ALOX15 ADGRE2 MAP3K7 FCGR1A CCL4L2 CUL3 TNFSF4 ADM CYSLTR1 SYK TFR2 CNR2 IL4 CSF1 BCL6 LXN MAP2K3 APOL2 NINJ1 TLR1 ELF3 AOC3 EXT1 CHUK NLRP2 TAB2 LY96 F11R NFAM1 TNFAIP6 NFE2L2 RAB44 MAPKAPK2 TIRAP PLA2G4C BMP6 TNIP1 IDO1 TLR2 CLU CASP4 IFNG AP3B1 TLR5 POLB IL1RN FFAR3 PJA2 TOLLIP IL6R RPS6KA5 KDM6B GBP5 NFKB2 SCYL3 FCGR2A NOTCH1 TBXA2R PRKCZ CARD8 CXCL5 SLC18A2 ASH1L GNAT2
Column: mmc3.xlsx-k_Postop_Venn-diagnostic

Genes (46): ALOX5 S100A9 TCIRG1 ADAM8 HMGB2 PXK CEBPB IL4R FPR2 UNC13D FPR1 FCGR3A C5AR2 NOTCH2 STAT3 IL1B IRGM IFNGR2 S100A8 FFAR2 BLNK IL18R1 IL27 TLR10 THEMIS2 RBPJ SIRT2 HCK NLRC4 NFKBID SERPINA1 SLC11A1 PTAFR TLR8 PSTPIP1 AKT1 TYROBP FOSL2 F8 IFNGR1 MYD88 C5AR1 C4A CXCR2 PROK2 ALOX5AP
Column: mmc3.xlsx-k_Postop_Venn-diagnostic_prognostic

Genes (92): IL18 ITGAM TNIP2 ORM2 NRROS AGER LY86 CD44 TICAM2 LYZ PF4V1 MMP25 SCN9A BTK LRP1 TIMP1 COL6A1 TLR4 P2RX7 ITGB2 CTNNBIP1 C5 IL17RA KIT FOLR2 CCR3 IL10RB IL31RA ADORA3 FADS2 FUT7 SIGLEC1 NR4A1 NFKBIZ GRN NLRP1 LOXL3 POMT2 ZNF580 DAB2IP CSF1R NAIP ANXA1 PLD3 ACER3 CYBB CD36 ADORA2A RPS6KA4 THBS1 TNFRSF1B HMOX1 SMPDL3B NUPR1 PSEN1 IRF5 CD68 CYBA GPER1 TMIGD3 MEFV EPHA2 TSPAN2 FN1 ADGRE5 PLSCR1 CD14 F12 MAPT CHST2 FPR3 CD163 S1PR3 ORM1 DHRS7B PYCARD LARGE1 NLRP3 FOS IL18RAP JAK2 STAB1 GSDMD AIF1 PLD4 PTGFR CCR2 MYLK3 ITIH4 PIK3CG HDAC4 CXCL10
Column: mmc3.xlsx-k_Postop_Venn-prognostic

Genes (70): SIRT2 TBK1 LYN PROK2 DHX9 FOLR2 FCER1A TLR4 IL17RC C5AR2 RPS6KA5 NR3C1 IL18RAP PJA2 HIF1A SNAP23 TLR2 FPR2 LXN MAP3K7 PLSCR1 TRAF3IP2 CHI3L1 PLAA FCGR3B IL10RB FCGR3A CD68 LACC1 TMED2 RBPJ F2RL1 TLR6 AIM2 CMKLR1 REL IL4 PARP4 NOTCH2 P2RX1 CCR3 ADGRE2 NOTCH1 CXCR2 ITCH PLGRKT CXCL8 CUL3 HMGB1 IL1RAP TLR8 F11R FOSL2 TXNIP MEFV TAB2 CHUK STAT3 PIK3CG CXCL1 CARD8 CYBB TLR1 PXK FCGR2A TICAM2 CXCL6 CCL3L3 IFNGR1 FFAR2
Column: mmc3.xlsx-l_Local_Venn-diagnostic

Genes (86): HAVCR2 NLRP3 ALOX5AP IL6R NLRC4 ORM2 GRN RAC1 THEMIS2 BCL6 PTAFR TNFRSF1A PRCP PSEN1 SLC11A1 TNFRSF1B ADM ADGRE5 S100A9 CASP4 IL1RN BTK CYP26B1 CYBA ITGB2 ALOX5 ITGAM S100A8 NLRP6 B4GALT1 APP IL27 LTB4R GGT5 CXCR4 MAPKAPK2 FPR1 EXT1 IL17RA CCR2 FUT7 CD44 NFE2L2 LRP1 KDM6B LY86 S100A12 ATRN ORM1 NAIP TYROBP CHST2 NINJ1 TGFB1 VNN1 CEBPB CD14 AIF1 CD163 NFAM1 FOS HMOX1 HP SCYL1 CSF1R NFKB1 TIMP1 SERPINA1 IFNGR2 HCK MYD88 PIK3CD TLR5 PLD3 MMP25 NDST1 PYCARD NKIRAS2 SYK LY96 TUSC2 UNC13D C5AR1 HMGB2 CCRL2 LGALS9
Column: mmc3.xlsx-l_Local_Venn-diagnostic_prognostic

Genes (94): IL34 PTGIR SELP CAMK1D TFR2 PSTPIP1 EIF2AK1 FOSL1 AZU1 C3AR1 PRDX5 SMAD1 ATAT1 STAB1 ZNF580 TSPAN18 CD6 PRKCZ RELA NFKBID ACKR2 AKT1 WDR83 ADORA2A TCIRG1 IL2RA FFAR4 ADAM8 NFKB2 IL18 FPR3 BPGM COL6A1 IL17B IRF5 SERPINF2 POMGNT1 IKBKG ABCF1 TMIGD3 FASN TNFRSF4 POMT2 TLR10 HYAL3 TBXA2R SMPDL3B AGER TNIP2 SIGIRR CD36 PPBP IL20RB MGLL MAP2K3 OLR1 LAT FKRP PRDX2 CXCL5 CLU NAGLU NCR3 TNIP1 HYAL1 RELB MAP3K20 AOC3 RPS6KA4 CCL3 PLD4 ELANE TOLLIP FOXP3 ELF3 MAPT TICAM1 SPHK1 NFKBIB ZC3H12A LOXL3 HDAC5 ACKR1 LIPA GSDMD CCR7 PLA2G4B PF4 DHRS7B PARK7 IL17RE IL1R1 FCGR2B IL4R
Column: mmc3.xlsx-l_Local_Venn-prognostic

Genes (103): HDAC4 HMGB1 PXK CSF1 ANXA1 IFNGR2 CARD8 IL17RA TSPAN2 LXN CCR4 PIK3CG S100A12 NFKBIZ STAT3 IL6R CCR2 LY96 MEFV NAIP PSEN1 TNFAIP3 HMGB2 CD36 TLR10 CYSLTR1 APP P2RX1 ITGAM ASH1L ZEB2 NLRC4 BMP6 ALOX5 PIK3CD AIM2 TNFSF4 TLR6 TBK1 AOC3 SCYL3 IFNG FUT4 CCR6 LYN F2RL1 IL18R1 FCGR3A PPBP IFNGR1 GGT5 TLR4 NOTCH2 C3AR1 VNN1 NR3C1 FCGR2A IL10RB FCGR2C S100A9 SLC11A1 MAP3K7 MMP25 F2R LACC1 TICAM2 C3 PARP4 F8 S100A8 TLR2 IL1RAP JAK2 RPS6KA5 FCGR3B IFI16 FOSL2 FPR2 PLAA NOTCH1 PYCARD CUL3 AIF1 CD163 BCL6 MYD88 TNFAIP6 FPR3 THBS1 TLR8 NFE2L2 ANO6 TAB2 PJA2 ITGB1 EXT1 POLB PLGRKT IL1R1 CASP4 RBPJ TLR1 CHUK
Column: mmc3.xlsx-m_Widespread_Venn-diagnostic

Genes (20): RAC1 IL1B TNF IL27 FCGR2B PROK2 SERPINA1 APOL2 TLR5 DHRS7B CLU IL4R FCGR1A OLR1 BPGM ADM TNIP1 FFAR3 NFKB1 RIPK1
Column: mmc3.xlsx-m_Widespread_Venn-diagnostic_prognostic

Genes (72): UNC13D PBXIP1 TNFRSF1B CD6 CCL5 CXCL1 TBXA2R NFKBIB C5AR1 CEBPB SELP HCK ECM1 CYBA MAP2K3 SNCA ADORA2A FPR1 AZU1 TLR9 ZC3H12A MAPT NINJ1 NLRP6 LAT PTAFR ACKR1 NFKB2 CCL4 SCYL1 IL18RAP NFKBID F12 WDR83 SMPDL3B CXCR4 PF4 TFR2 ABCF1 KDM6B EIF2AK1 TYROBP ADGRE5 MIF JAM3 TGFB1 ADGRE2 PF4V1 NFAM1 PRDX2 HDAC5 GSDMD TOLLIP RELA TNFRSF1A PRDX5 CYP26B1 ZNF580 FFAR2 GPER1 HK1 CCL3L3 SIGIRR HDAC9 CNR2 CCL4L2 FOS ELANE RELB IRAK2 LARGE1 MGLL
Column: mmc3.xlsx-m_Widespread_Venn-prognostic

Genes (69): ZC3H12A ADGRE2 NAIP DHRS7B CHI3L1 NOTCH1 MAP2K3 TOLLIP HDAC5 CAMK1D SYK STAB1 GRN SNAP23 SCYL1 PLA2G4B NDST1 ELANE CD163 IL6R TLR5 SELP ITIH4 TNIP2 ZNF580 NFE2L2 HYAL1 GGT5 CLU EXT1 MAPKAPK2 LOXL3 FCGR2B MEFV THBS1 AKT1 STAT3 PBXIP1 TLR9 HP BMP6 ITGAM TIMP1 F12 PSEN1 MGLL PRKCZ ATAT1 FCGR3A RAC1 PARP4 TMIGD3 FOSL1 MYD88 AZU1 HDAC4 IL17RA BTK TIRAP PYCARD FOSL2 C3AR1 CELA1 CXCL13 NOTCH2 ITGB2 APOL2 B4GALT1 SIRT2
Column: mmc4.xlsx-f_Venn_acute-improved

Genes (72): ALOX5 NINJ1 LTB4R FPR2 PROK2 TNFRSF1A KDM6B CXCR4 CD14 ADM AGER GNAT2 BCL6 S100A9 TNFRSF1B SMPDL3B NFAM1 IKBKB PSTPIP1 ORM1 TLR4 CXCR2 IL27 CXCL1 UNC13D CRHBP TCIRG1 C5AR1 MMP25 ELF3 TYROBP FCGR2A S100A12 ORM2 LYN NLRC4 FPR1 SERPINA1 NFKB2 HCK NLRP6 NFKBID FUT7 CEBPB P2RX1 S100A8 AOC3 TLR8 CYBA IL1R1 IL1B FCGR3B CASP4 TLR2 AIF1 PRCP FOS ADAM8 IFNGR2 TSPAN2 IL4R ALOX5AP THEMIS2 ADGRE5 PTAFR PIK3CD SLC11A1 F11R NLRP1 FFAR2 POMT2 C5AR2
Column: mmc4.xlsx-f_Venn_acute-improved_persisted

Genes (22): TLR6 NFKBIZ RBPJ CLEC7A CNTF CARD8 TLR1 CXCL6 CXCL8 HYAL3 LY96 IL18RAP GSDMD RELB RPS6KA5 PXK TNFAIP6 TRAF3IP2 IFNGR1 LY75 IL1RAP TLR10
Column: mmc4.xlsx-f_Venn_acute-persisted

Genes (19): ADGRE5 IL27 TMIGD3 AGER NUPR1 NFE2L2 SMPDL3B ADGRE2 MAPT SCUBE1 FN1 S1PR3 IL18 TIMP1 NINJ1 PLD3 ADCY1 LYZ SCYL1
Column: mmc4.xlsx-k_Venn_postop-improved

Genes (152): TAB2 FCGR3B FOSL2 PSTPIP1 F8 TNFRSF1A CHUK CD14 ITIH4 HYAL1 HMGB2 P2RX1 CYBA ORM2 TLR6 PROK2 IL4R FOLR2 IL1R1 HP LXN NFAM1 VPS54 ITGAM IL10RB NLRP1 LYN TMED2 IL18RAP FKRP ZEB2 RBPJ XCR1 IL6R TBK1 TSPAN2 NLRP6 THEMIS2 F12 PIK3CD TNFAIP6 FOS NOTCH1 UNC13D NFKBID CYBB B4GALT1 FOSL1 GPER1 S100A12 F11R CARD8 HDAC4 PLAA MYLK3 FPR1 C5AR1 HIF1A CUL3 KDM6B ITCH SYK CD44 LRP1 LOXL3 TLR2 HCK C3AR1 ADAM8 GRN ALOX5 DHRS7B CXCR2 FCGR2A STAB1 CEBPB ELF3 MAP2K3 SCN9A CXCL1 CRHBP SCYL3 CD36 NR3C1 S100A8 HDAC9 CD163 F2RL1 MMP25 MEFV C5AR2 REL LY96 PIK3CG PARP4 NAIP IL1RAP TLR8 LTB4R TYROBP PYCARD PRCP GNAT2 MYD88 LIPA PRKCZ BCL6 TLR1 S100A9 SLC11A1 VNN1 ALOX5AP TOLLIP CAMK1D ORM1 NFKBIZ STAT3 IL17RA BMP2 PXK JAK2 CASP4 ASH1L IFNGR2 PTAFR CLEC7A TLR5 AP3B1 TLR4 NKIRAS2 ITGB2 PSEN1 TCIRG1 IL18R1 PJA2 IL10 RAC1 NLRP3 NLRC4 CXCR4 IFNGR1 FPR2 SNAP23 SERPINA1 TNFRSF1B NOTCH2 HDAC5 ZC3H12A CHI3L1 FUT7 EXT1 TIRAP
Column: mmc4.xlsx-k_Venn_postop-improved_persisted

Genes (14): CCRL2 CXCL6 TNIP2 ACER3 FFAR2 HMGB1 PLSCR1 AIM2 FCGR1A FUT4 IFI16 TLR10 MAP3K7 CD180
Column: mmc4.xlsx-k_Venn_postop-persisted

Genes (32): ELANE AZU1 BMP6 SIRT2 CELA1 AOC3 AIF1 AKT1 PBXIP1 GGT5 NDST1 TLR9 IKBKB FCGR2B POMT2 IL1B CXCL13 ATAT1 MGLL FCGR3A SELP APOL2 FFAR2 PLA2G4B ZNF580 CLU ADM BTK THBS1 TNIP2 MAPKAPK2 NFKB2
Column: mmc4.xlsx-m_Venn_pain-improved-acute

Genes (109): ORM2 BCL6 ELF3 TMIGD3 FOSL1 SCYL1 NOTCH1 STAB1 KDM6B ITIH4 GRN PARP4 STAT3 CXCL1 PSTPIP1 CXCR2 ITGB2 PSEN1 SLC11A1 ORM1 NLRP1 C5AR2 MAP2K3 LTB4R LYN TNFRSF1B NLRP6 PRCP F12 TLR5 FPR1 HP CEBPB UNC13D SERPINA1 SMPDL3B CHI3L1 PTAFR RAC1 HDAC5 CXCR4 NOTCH2 AGER EXT1 DHRS7B FOSL2 MYD88 TNFRSF1A B4GALT1 NAIP FUT7 TLR4 IL4R CAMK1D CRHBP TIMP1 NFAM1 PRKCZ ZC3H12A PIK3CD HYAL1 TCIRG1 CD163 NINJ1 PROK2 FCGR2A NLRC4 S100A12 TSPAN2 ADGRE5 THEMIS2 P2RX1 IL27 S100A8 ALOX5AP IL17RA HDAC4 TLR8 FOS ADAM8 MEFV ADGRE2 PYCARD SYK NFE2L2 C3AR1 FPR2 LOXL3 FCGR3B TOLLIP TLR2 IL1R1 F11R CD14 IL6R S100A9 CYBA ITGAM IFNGR2 SNAP23 TYROBP TIRAP NFKBID ALOX5 GNAT2 HCK MMP25 C5AR1 CASP4
Column: mmc4.xlsx-m_Venn_pain-improved-acute_postop

Genes (62): PIK3CG CLEC7A LIPA IL1RAP TLR6 LY96 ZEB2 TNFAIP6 XCR1 HMGB2 VNN1 TAB2 TMED2 IFNGR1 CD44 RBPJ LRP1 CARD8 IL10RB HIF1A ITCH FKRP JAK2 IL18 NR3C1 SCUBE1 PLD3 CYBB CHUK IL18RAP S1PR3 TLR1 GPER1 CUL3 F8 FOLR2 IL10 VPS54 SCYL3 HDAC9 LXN CD36 PXK REL MYLK3 LYZ IL18R1 ASH1L F2RL1 NLRP3 ADCY1 NFKBIZ PJA2 NUPR1 NKIRAS2 AP3B1 FN1 TBK1 SCN9A PLAA BMP2 MAPT
Column: mmc4.xlsx-m_Venn_pain-improved-postop

Paper: PMC13814936
